Source: Rummagene, which extracts columns of genes from supplementary tables. Genes are given as human symbols even where the study used another organism, and not in the table's order.

Genes (5): F10, F12, ATP5PF, F8, F11
Column: foods-11-01858.nxml--Formulations; foods-11-01858.nxml--Samples
Caption: tested through the FRAP test reduction of iron ions, with the results shown in **Table 5**  Antioxidant activity of essential oil of Thymus capitatus (TC1) encapsulated in different formulationsF4F6F8F10F11F12F13TC1 EO

Paper: PMC9265609
